Paper: PMC10115845
Gene lists read by software from the paper's tables and supplementary files (Rummagene). Names were converted to human gene symbols, whatever the organism studied; row order is not kept.

Column: 41598_2023_Article_33580.nxml--Control_area_unburned
Caption: eight fire-affected and eight control (unburned) beech trees from, respectively, a moderate burn severity area4**1**  Heighta and diameter breast height (DBH)b of fire-affected and control beech treesTree IDF1F2F3F4F5F6F7F8Mean
Genes (6): C5, C2, C3, C7, C4A, C6

Column: 41598_2023_Article_33580.nxml--Unnamed_3
Genes (6): F5, F3, F8, F7, F2, ATP5PF
